Source: Rummagene, which extracts columns of genes from supplementary tables. Genes are given as human symbols even where the study used another organism, and not in the table's order.

Genes (5): BCL6 XIAP MCL1 DNMT1 CDK6
Column: v1.xml-Table_1-Target_gene

Paper: PMC4651002
